Gene lists read by software from the paper's tables and supplementary files (Rummagene). Names were converted to human gene symbols, whatever the organism studied; row order is not kept.

Genes (5): PNPLA3, TRIB1, SUGP1, APOE, SAMM50
Column: Data_Sheet_1.docx-3-Unnamed_3
Caption: encompassing the UK Biobank study, the Estonian Biobank, the FinnGen consortium, and so on (**Supplementary Table S1**)  Click here for additional data file

Paper: PMC10025356
